Paper: PMC11016514
Gene lists read by software from the paper's tables and supplementary files (Rummagene). Names were converted to human gene symbols, whatever the organism studied; row order is not kept.

Column: 13577_2024_Article_1034.nxml-Table_1-Genes
Genes (13): ABL1, BCL2, CASP3, EPOR, GAPDH, GATA1, GYPA, HBB, HBE1, KLF1, MAPK1, PTEN, TP53
